Paper: PMC4212210
Gene lists read by software from the paper's tables and supplementary files (Rummagene). Names were converted to human gene symbols, whatever the organism studied; row order is not kept.

Column: v1.xml-TABLE_2-Markers
Genes (6): CD44 CD69 CD80 CD86 SELL TFRC
